Paper: PMC11975416
Source: Rummagene, which extracts columns of genes from supplementary tables. Genes are given as human symbols even where the study used another organism, and not in the table's order.

Column: v1.xml-Table_3-Unnamed_1
Genes (12): CAPG, CTSF, ESD, ETHE1, GFAP, IL17RB, ITIH4, LRRTM1, PRSS3, SHH, TXNDC12, WNT7A
